Gene lists read by software from the paper's tables and supplementary files (Rummagene). Names were converted to human gene symbols, whatever the organism studied; row order is not kept.

Genes (6): CXCL1, CXCL8, HK2, OSR2, SLC7A5, SPP1
Column: KBIE_13_2036896.nxml--ID
Caption: out that a total of 6 genes could be used as independent prognostic markers (**Table 1**)  Independent prognostic genesCXCL8SPP1HK2CXCL1SLC7A5OSR2

Paper: PMC9278969
